Paper: PMC3627604
Gene lists read by software from the paper's tables and supplementary files (Rummagene). Names were converted to human gene symbols, whatever the organism studied; row order is not kept.

Column: supp_gkt132_nar-02948-y-2012-File010.xls-ST5-Hi_in_Testes_Lo_In_Sperm-Testes_25_Sperm_1
Caption: Supplementary Data
Genes (508): PMPCB, H1-4, PSMA5, CTSL, MMADHC, TFDP1, CFAP300, ALDH3A2, NUBP1, HCFC2, CCT5, APLP2, REEP3, PTGDS, ACTG2, COL1A2, TMEM130, TUBB, SEC23B, EMC7, SCRN1, CKAP2, AIMP2, HSPA9, TOP2A, FYTTD1, KLHDC2, H4C3, PPP6C, MBNL3, CNOT9, MARCHF6, ASRGL1, PLK2, IGFBP7, H1-6, G6PC3, BBOF1, PDHA2, DAG1, NDUFB4, ZFP36, HORMAD1, PSMA2, ACTA2, FKBP4, SCRG1, SDC2, CPEB4, LDHB, TACC1, SMC3, NDUFB10, SAT1, UQCRC2, DHRS7B, PDCD4, ANKLE2, MRPL20, PAFAH1B2, ATP5ME, BUB3, C5orf47, PTMA, PSMB5, OSMR, YAE1, ARCN1, PSMC2, LHFPL6, GSTM1, DNAJC2, LNP1, PPID, SOD2, CDKN1A, MATR3, ESD, IFI16, GSN, ZNF384, RPL29, PPIB, MAGED1, ATOX1, CLGN, LUM, RHOBTB3, BEX1, MACO1, DAXX, CIMIP4, SLC4A1AP, APOD, EIF4A2, PRAF2, MTPN, FKBP2, UBE2Q1, DPF2, AZI2, MUC15, ARF4, NDUFAF7, TEX101, CA5B, CNOT2, GSTA1, CITED2, SRM, PENK, ECH1, LAMP2, DNAJA2, MRPS33, PFN4, RNASE1, REEP5, RNF113B, GNG5, PRKAB1, POLR2F, LZIC, GK2, PMP22, GDI2, CDKN1B, IFI27, RRAGA, MRPL17, TXNL1, CST3, MRPL13, CIMAP1C, ACE2, POLR2I, TMEM60, WFDC6, PLP2, VIM, LY6K, PHAF1, MRPS24, NDUFB2, PPP3R2, CD164, BRD8, NKAPL, SPARCL1, COX7B2, DLK1, SLC25A31, SELENOP, TOMM7, DCAF7, PFDN5, C9orf57, COPS6, SYNE2, COPS9, RPS20, SYCE1, TARDBP, TASOR, HTATSF1, EPB41L5, SRSF10, PTCD3, TKTL2, AHCYL1, CCDC42, ADAM7, UBE2D3, C1R, DCTN3, PARK7, CHMP2A, ENPP2, ENG, MYL9, SERPINF1, LACTB2, TMSB10, DCBLD2, OXA1L, S100PBP, SYCE2, SLC38A2, CCDC89, PRPS2, HSPA4, TMED10, LEF1, NDUFC2, ATP2B4, RBM39, DDX25, USO1, TMEM126A, GLT8D1, PTN, BEX3, PFKP, SPEN, COMMD6, LDHC, PSMB2, CIMAP3, MAP7D3, TPM2, RAB11A, CCT7, SULF2, ROPN1, PGD, LDHA, CLINT1, ATP5F1A, RER1, RPL14, PRND, RGS5, FXYD6, SLC2A5, NDUFS3, ESCO1, PRPF40A, TMEM50A, UAP1, LRPAP1, NUP88, CYCS, CPSF2, CCL2, CISD1, ZNF711, CDH2, SSBP1, ZER1, PSIP1, MRPL36, PSMB4, DNAJB11, USP9X, ENY2, NUPR1, IGF2, TIPRL, CLDN11, MXI1, CYB5B, RSL1D1, YEATS4, ELAVL1, MAX, DYDC1, TMEM179B, ASPH, ELOC, OAZ1, MYLK, SEC62, SON, LIN7A, DDX1, DAZAP2, CCT4, LDHAL6B, PTBP1, PSMD14, TKTL1, RSPH9, GBF1, SLC25A3, SPAG11B, DCAKD, RAP1A, YIPF5, SNRNP200, EPPIN-WFDC6, REPS1, H2AC1, THRAP3, DEFB126, DEPP1, PARP2, ATP5MC3, ZCRB1, RAN, ARV1, H2AC16, PSMB1, EPAS1, PLXDC2, HLA-B, NT5C3B, TXNDC12, DEFB123, ARL6IP5, CPE, SERPINA1, SELENOF, EPPIN, WNK3, COMT, CCNH, TCFL5, PDHB, HNRNPD, NPM1, PA2G4, UBE4A, RNF4, RPL39L, MYADM, FHL5, VCL, COX8A, PRPS1L1, PRDX1, CKLF, RPL36AL, WDR53, SERINC1, CNTD1, RPL10L, CSNK1A1, MRPL47, NKTR, AURKC, GNAI3, CCL21, DYNC1LI1, SDHB, IFI27L1, HMGB2, SURF2, ATP1B1, STEAP4, DPCD, SLC7A5, BANF1, KIF5B, ITM2B, INSL3, CETN3, MOB1A, RPRD2, METTL23, CGGBP1, TPTE, VCP, ALDH1A1, HNRNPH3, BTF3, TXNL4B, ERG28, KIAA1210, NECTIN2, MYL12A, DECR1, NDUFA12, PSMB6, ATP6V1B2, DEFB119, C1orf56, MANF, CTNNB1, MT1A, DEGS1, IFITM3, USP8, NDUFB9, SLIRP, STRADA, ATP2A2, PROK1, FATE1, RTRAF, TIAL1, LYZL6, LYVE1, NOL7, KLHDC9, SERPING1, CST9L, RNF20, UBL5, SPARC, DST, MBOAT7, SCAMP2, PEG10, CITED1, BUB1, ROMO1, APOA1, DCN, EPHX1, SYNPO2, IDE, S100A6, CD81, H1-1, KHDRBS1, SAMHD1, SMARCA1, LRRC46, DNAI3, ZDHHC4, ARL6IP1, YIPF2, COPRS, ACRV1, ERLIN1, GPX3, MDH1B, SPINT2, NDUFA2, RAB7A, CD74, CYB5R3, H2BC1, SEMA7A, BGN, SLU7, RPL24, PSAP, SAYSD1, JAM2, IFITM2, CSTF1, PDE6D, SLK, CCN2, ATP5PF, SERINC5, HIF1A, RAB10, NDUFA7, TAF7, TUBA3D, GNPTG, ROPN1B, EIF3D, NDUFA6, CCDC110, YBEY, DR1, CKS2, CHPF, COPB1, TNFRSF1A, IGFBP4, PRDX5, SPTBN1, MRPL3, TIMP2, HVCN1, RPN2, RAD23A, TNRC6B, PRXL2A, ADAM30, CHCHD7, DCAF16, MLH1, ATP5F1E, NDUFB5, UBE2A, UQCRQ, WDR33, CUL4A, SMARCA5, TMED2, CIRSR, IWS1, TUBA1A, TEX264, PPP2R3C, C1S, ACADM, CAMTA1, H1-3, DERL1, PDPK1, LMAN1, CUTC, THBS1, BBIP1, ATP5PO, PNISR, MLF2, ENPP5, EXD2, MLLT10, PSMD7, SUPT20H, KLHL15, CSRNP2, NCSTN, SF3B1, STX12, PSMC4, DCTN2, HSD17B12, CTSV, SYNGR4

Column: supp_gkt132_nar-02948-y-2012-File010.xls-ST6-MM_reads-Transcript
Caption: Supplementary Data
Genes (100): ZNF706, TUBG1, MAGED4B, FCGR2A, BOLA2, DYNLL1, H2AZ2, HSFY1, EEF1D, C4A, GTF2H2C, FOXF2, RPS17, FOXO3, GLUL, MEX3D, H2AC18, CDK11A, H3C15, CT45A6, HSPA1A, RIMBP3B, FAM90A14, BPY2, HNRNPA1L2, RPL32, ACTR3C, TBC1D3, ANKRD36, SULT1A4, PRH2, RNF138, POMZP3, H3-3A, DEFA1B, UBA52, TP53TG3B, PABPC1L2A, SPATA31A3, SPATA31A1, OR2A4, SLX1A, MAGED4, SPDYE2, DUX4, CT45A5, FAM209A, GGT1, VCY, POTEB, ANKRD20A1, BPY2B, WTAP, DDT, RABL2A, RPS26, SPANXB1, AKTIP, PRB3, WHR1, BOLA2B, PKM, CAPNS1, EIF5A, ZNG1A, C4B, DEFA1, TBC1D3C, CT45A2, SPATA31A5, CT45A1, AKR1C2, YWHAZ, SEPTIN10, SLX1B, KBTBD7, TP53TG3, SULT1A2, YY1AP1, CT45A3, SULT1A1, BPY2C, SPANXD, SULT1A3, CXorf51A, DDTL, ARL4A, DNAJC9, RPL41, RABL2B, PTPN20, LY6G5C, RGPD5, ANXA2, RSPH10B, FAHD2B, SPANXA1, HNRNPC, HSFX1, GGTLC1

Column: supp_gkt132_nar-02948-y-2012-File010.xls-ST_7_-_APA_Transcripts-SPERM_APA_Transcripts
Caption: Supplementary Data
Genes (500): GGNBP2, MRRF, POPDC1, TSPYL5, POU2AF3, SMIM14, MIEF1, ZDHHC13, ENAM, RBM15B, MT1A, FLT1, MAPK8, MOSPD3, ENTR1, MAEL, TPI1, EP300, YPEL4, PAX2, RPL38, MITD1, ATPAF2, BOD1, NUP160, PCF11, MEIS1, ATG3, CAV3, NXT1, MPZL3, WDR26, EFCAB11, KIFC3, AKIRIN2, TSR1, SSMEM1, G0S2, RFPL3, B2M, STRIP1, ZIC2, ESF1, TMOD1, CLPX, TCEA3, HNRNPA1, NAF1, MEX3D, ACAT2, DNPEP, IL6R, SFPQ, AKAP1, CDS2, CAPZB, SLC25A3, PDCL3, MFF, SEC14L1, SYCE1L, GNB1, ZNHIT3, GTF2F2, RPL37A, GABARAPL1, MT1E, DSG2, ANXA6, AFG2B, CD46, CCDC88A, NCEH1, TMEM31, TCF7L1, PAK2, ATP1B3, KHDRBS3, METTL13, NDUFB2, MBD4, C1orf105, ACE, PCNA, ZBTB47, ESPN, ELOB, MYO1H, NDUFAF8, H2BC11, CSE1L, ST6GALNAC2, MSMB, MED30, FBRS, YLPM1, PRICKLE1, LYZL1, ZNF750, SRSF5, USP15, HDDC3, DPF3, ICAM1, POLR2H, APEX1, SORCS3, KPNA2, CLIP3, CYP4B1, CSPP1, C5orf58, HADH, SNRPD3, KMO, PROK1, CYB5R1, SEC61B, STN1, NICOL1, SRPK2, ACSL1, COX8C, HMGCR, CLPB, TEX30, PELO, ZBED8L, PLBD2, SAXO6, ADAM20, THNSL1, DHX36, TOB1, MRPL34, SUCLA2, FGF11, ATAD2, TDRP, HDGF, SULF1, TMEM102, TRIM36, CDKN3, HMBOX1, FAM209B, USP44, NUMBL, GPATCH2L, DUSP18, SOD1, C1QBP, PPP6R1, COX6C, ZNF428, S100A10, CDK11B, HSPH1, POLR2D, JRKL, RPS21, PABPN1, OR4M2, OGA, C12orf60, DBN1, GSTZ1, NBR1, SPRING1, SPMIP3, AMFR, TTLL3, MT1G, BRPF3, CMIP, RBL2, ITIH4, EID3, ZMIZ2, TIMP2, TUT7, ZMIZ1, SLC2A8, KIF2C, MT1F, COX14, ARID2, FANCD2OS, TMSB4X, LIX1L, CA2, AHSP, CCDC34, S100P, RPL27, ALKBH7, RSBN1L, MRFAP1, BTBD8, LTBP2, MT1X, NUP35, NCOR1, HNRNPR, BIN3, PIM1, MT1H, SPRR4, DDX20, CNNM3, H2AP, MPP2, ACAT1, RANBP1, SPCS1, BRI3BP, YWHAG, ATP10A, ECRG4, WDR37, SMCO4, ARL4D, FSD1L, GSG1, CDK9, PAK1, C6orf120, ARPC2, HSPA4L, TOMM6, COL9A3, TUBB1, TRA2A, MT1M, RUBCNL, AMZ2, GET4, ATG13, PPFIA1, ID2, CD9, ACTRT3, MEX3B, RAB3C, CFAP20, CLTC, TMEM230, FAM53A, TXNDC5, TTBK2, SPMIP4, DUSP10, NDUFA9, PRKRA, CYB5R4, CWC25, COL3A1, CCDC28A, CADM4, RPL31, TUBB2B, IFT88, PSMF1, TBR1, HLA-DRA, NUF2, KDR, INSL6, TMEM120A, ACLY, TMEM216, MAU2, PPP4C, LRRC70, DYNC2I1, RTN4, NUP98, PLAAT3, CTPS1, RPL13, AMIGO2, SQSTM1, CLK4, SELPLG, RNFT2, CHIC2, MS4A6E, ZNF200, LYLDT1, SIM2, WDR48, SPESP1, TAF4, CAST, NOAZFP, CALHM5, BTG1, TSLIG2, PLP2, PSMD8, ELOC, CKAP2L, ID1, GNG5, NME4, WDR20, CKS2, TOPORS, MNT, LUZP1, BRK1, ASCC1, AP1S1, POLR1D, CIMIP1, NDUFA3, DLX2, USP7, NR4A2, TUBA8, KNSTRN, PDLIM1, EDRF1, SDHAF3, NDUFAF3, LRCH4, STAMBPL1, TSSK1B, ING1, MRGBP, ANXA2R, SHOX2, OR14A16, PLSCR2, ANO1, GORASP2, AGK, CPAP, CFAP36, PSMG2, AFAP1L1, DONSON, GARIN1B, HABP4, DPM1, DYNLL1, CD52, RNF103, DPH3, CCDC80, ASAP1, ELFN2, LOC391322, RANBP2, EAF1, WRNIP1, COMMD3, TSPAN16, EXOSC8, HNRNPH1, TNFRSF21, CCDC184, MSI1, FKBP3, NDNF, CD2, WDR1, PPME1, SEBOX, CUL2, HYLS1, MYL12B, C9orf153, CYSTM1, SIX3, PGAP6, FAM24A, PAX8, EXOSC3, MARCHF8, SLC71A1, MAPK6, NAA20, TBX1, CHD1, RAB14, FTH1, TAF9, C1orf50, SH3RF2, CCDC74A, CEP43, HAT1, GTF3C2, WASF1, CFAP44, PBXIP1, ADM5, RNF44, DEMA1, FAM168A, NFATC3, MARCKSL1, MOCS3, ISG20L2, OSER1, CLU, MORN2, BRD4, HNRNPUL1, SOX30, PROSER3, CFDP1, UBE2U, TLE5, CFAP97D1, SPMIP10, MT2A, SPMAP1, NUP42, HMOX2, RARA, BAP1, TLE3, SLC44A2, OR4M1, SLC38A7, CSTF3, EBNA1BP2, LBH, MAP4, DDX4, INPP1, C11orf71, RPS27A, SPANXC, PBK, NFX1, SCP2D1, RPS19, SH3BGR, TCF20, SLC51B, BLOC1S5, CCDC66, HBP1, MRPS21, KLK13, USP10, NOTCH2, EIF3A, FAM241B, CTNNA2, FAM209A, ZNF506, CDIP1, SPMIP5, BUD23, RPL35A, MPLKIP, MRPS31, NLRC3, AKNA, SLC25A37, HNRNPF, GP6, MRPS28, MANF, MYOC, DUSP4, RAD21, TRABD, HEMGN, CDKN2AIP, HDAC11, NNAT, DDRGK1, SRP54, LYZL2, H2BC1, DHX15, MEIOC, P2RY2, USP25, RERE, LAD1, RNF181, LTV1, LRIF1, GALNT8, METTL14, SNF8, CDC34, ZFAND4, DMWD, EPB41L3, OIP5, SESN1, GJA9, SYCP3

Column: supp_gkt132_nar-02948-y-2012-File010.xls-ST_7_-_APA_Transcripts-TESTES_APA_Transcripts
Caption: Supplementary Data
Genes (187): MRPS28, LAD1, WDR1, FAM209A, KIF2C, CCDC74A, CMIP, INPP1, CLU, ZIC2, SLC44A2, PPP6R1, RPS27A, TEX30, TMEM216, POU2AF3, GNG5, TCF7L1, SQSTM1, ADAM20, ING1, ACE, ZNF506, CDK11B, ANXA2R, OR4M2, HMBOX1, CTPS1, APEX1, NDUFA3, SELPLG, MEX3D, HDGF, MARCHF8, CAST, TRABD, P2RY2, RNF103, EIF3A, CCDC80, COX14, MAP4, FGF11, ZNF428, WASF1, CD52, MT1M, AP1S1, MSI1, CTNNA2, RARA, PABPN1, HMOX2, RPL35A, NCEH1, FLT1, RFPL3, MS4A6E, RUBCNL, CCDC28A, DEMA1, NR4A2, DPF3, RPL27, SEBOX, NUP98, NDUFAF8, COX6C, TUBB1, ICAM1, RPS19, RNF44, ASCC1, GTF3C2, PAX8, NDNF, SPRR4, RANBP2, RNFT2, MYL12B, SMCO4, PGAP6, ACTRT3, PLAAT3, C12orf60, FAM209B, ANO1, ISG20L2, NXT1, PLSCR2, TAF4, TMEM230, MT1H, MNT, EP300, S100P, SIM2, KMO, TIMP2, EBNA1BP2, PSMD8, CYP4B1, ARID2, RPL37A, SULF1, HYLS1, H2BC11, BTBD8, TRIM36, KIFC3, NOTCH2, MPP2, PELO, GARIN1B, FAM168A, BIN3, HDDC3, RERE, EFCAB11, TOMM6, SPMAP1, RPL31, HNRNPR, SH3RF2, KLK13, G0S2, SORCS3, C5orf58, GP6, TNFRSF21, CAPZB, IL6R, ELOB, GALNT8, HNRNPA1, ALKBH7, PCNA, MT1E, ASAP1, NUP42, ELFN2, NCOR1, SHOX2, GSTZ1, POLR2D, MOSPD3, ENAM, DLX2, MT1G, COL9A3, HLA-DRA, AMZ2, SDHAF3, DUSP4, EXOSC8, SNRPD3, RPS21, RPL38, ECRG4, TBR1, PAX2, TMEM102, CDIP1, YPEL4, CD2, DBN1, CYSTM1, TLE5, EXOSC3, ST6GALNAC2, MRPS21, NME4, DSG2, ANXA6, AMFR, SCP2D1, RAD21, MRPL34, SAXO6, LRRC70, AFAP1L1, SESN1, DUSP10, TXNDC5, TSR1, ITIH4, PPFIA1

Column: supp_gkt132_nar-02948-y-2012-File010.xls-ST8-Hi_in_SPZ_Testes_LO_in_UHR-Sperm_Testes_25_UHR_1
Caption: Supplementary Data
Genes (97): UBL4B, SH3GL3, KIAA1328, ACSBG2, ZNF280B, CLMN, GTSF1L, PHF7, SPATA7, RND2, MEIOC, RAB3IP, RNF151, MS4A14, TRIM36, TMCO2, INCA1, OAZ3, PRM1, RGS22, PPP1R2C, CRISP2, HSPA4L, ETNK2, BOD1L2, CABYR, TCP10L, CCDC7, TCP11, SPATA18, TSSK2, SOX30, SPMIP4, HOOK1, BPIFA3, TPD52L3, AKAP4, C16orf82, USP2, TNP1, TXNDC2, CCDC54, MROH7, AQP5, SMCP, AKAP3, SPATA6, FNDC8, ACTL7A, C20orf141, PRR30, MARCHF8, FAM209B, CABS1, LELP1, SPATA32, RFX4, TSSK6, SAMD4A, ABHD1, GSG1, CCDC196, CNN1, STPG1, ZMYND10, PRM2, CAPZA3, TMEM31, FAM209A, PGK2, DYRK1B, PCYT2, SH3RF2, ZDHHC19, C10orf62, TEX38, HMGB4, GKAP1, TEX26, CCDC136, HSPA1L, CATSPERZ, GAPDHS, TPPP2, CFAP276, ZFAND4, FAM229B, SPATA3, PROCA1, CFAP97D1, C1orf94, ANKRD53, ODF1, ACRBP, KIF2B, CCDC169, UBQLN3

Column: supp_gkt132_nar-02948-y-2012-File010.xls-ST9_Hi_in_Sperm_RPKM_50-ABHD1
Caption: Supplementary Data
Genes (659): PGAP6, GPATCH2L, WDR1, CKB, TEKTIP1, CLPB, LMNTD2, ISLR2, PRM3, TSPAN6, CUL3, IGSF9, PIN1, SPATC1, FGFR3, PFN3, HAGH, WASHC3, UBA52, PHF7, SSX2IP, PPP1R2C, PPDPF, RAD21, CABYR, FAM209A, MROH7, CALCOCO2, USP2, PSMF1, ELOVL5, PPM1J, MLF1, SLC39A13, SEPTIN10, METTL17, NOS3, CLK3, COL9A3, CALCOCO1, ELOB, TPD52L3, PGAM2, TBL3, ICA1, PROCA1, C3orf18, UQCRB, SARAF, DDRGK1, TMEM31, FKBP7, SOCS1, CALM3, HDGF, SCMH1, TEX35, MICOS13, RRBP1, ACTL10, RAD23B, CWC25, GAPDHS, MEA1, CDRT4, SPAG9, RTN4, DGCR6, TMCO2, SMCP, TNP1, CCNY, CCHCR1, PDZD8, CCDC9, HGS, BAG1, SEPTIN5, HNRNPA2B1, NRDC, WBP2NL, TOM1, PCP2, CARM1, LPIN1, ANKRD28, CFL1, HSPA4L, ZMYND15, FAM241B, HIPK1, DDX3Y, RGS22, CD163L1, HK2, SPAG4, ACE, SORBS3, LELP1, NRARP, NOLC1, ARL2, ARAP1, HOOK1, CYSTM1, DRICH1, NFYA, UBQLN3, SBNO2, MRTFA, TSKS, SLFNL1, KHDRBS3, MAP7D1, CNN1, PCCB, CABS1, PPP6R1, METAP1, MPP2, YWHAG, FAM76A, CDK11B, CPEB3, CTNS, EEF1D, FOXP4, CCDC91, SLC66A2, KLHDC3, PGP, TOB1, MYH7B, PAFAH1B1, ZIM2, AURKAIP1, HNRNPL, LASP1, CDC37, SF3A2, JUND, MAPK15, RFX1, EAF1, KIF5C, EIF4G3, FUZ, BPIFA3, TSSK3, KXD1, TIPE1, TBX1, PGK2, ESPN, MIEF1, SPEM1, BTBD6, ANKRD13B, SPTBN2, RIMS1, MAP1LC3A, PHC2, TP53INP2, PGRMC2, PPM1G, UBAP2, ADO, ZBTB1, CTXN1, TIMM13, REEP6, SNRPF, SPATA3, KAT8, PHOSPHO1, CITED4, UBQLNL, RFX4, CAPZB, UBTD2, TMBIM6, SRSF5, ZNHIT2, FKBP8, SRPK2, CXCL16, GARIN1B, DYNLL2, RUNDC3A, USP25, TPGS2, CLMN, TRIM36, SRRM5, RBBP6, CPTP, ZDHHC19, CCNT1, RNF38, RNF44, CPLX2, MS4A14, LRTOMT, EIF4H, RAB3IP, TESK1, TRMT5, ZNF428, SLC25A41, UBE2N, SAMD4A, TMEM120A, SIRT2, CIB1, FBRS, ATP1A3, CHD2, H2AJ, DNPEP, BRPF3, GRINA, EPN1, EVI5L, DHX36, ZNF706, IQCE, CAST, MEX3B, TP53I11, DNAJC4, TAF10, SGSM2, CHMP1A, UBB, SCP2D1, TSPAN16, SGTA, FSCN3, FXR1, SAXO4, KIF17, RAB1A, RANBP1, MAFG, DNM2, PKM, MAPK8IP3, KIF1C, ELOF1, KIF21B, HDAC11, ZFTRAF1, TSSK1B, UBL4B, BRD4, COL2A1, PEG3, BRK1, SRSF2, NSD2, SLC38A7, NSUN4, TEX44, CLCN6, P2RX3, ETV2, PHF10, CFAP276, SHARPIN, PER1, ZMIZ2, ZFP91, MSI1, COL9A1, SLC25A22, ABHD2, TCEA2, TEX38, CDK2AP1, GPR137, ZMYND10, MOSPD3, DCUN1D1, DNAJC18, EIF5A, ERGIC3, FAM53C, LMBR1L, SPANXN5, DDX4, YTHDC1, COL7A1, RND2, PAQR7, GTSF1L, FOSB, EGR3, DDA1, COL11A2, H3-3B, PICK1, FOXJ1, NFIC, ACTL7B, ADRM1, RNF138, BUD23, ZNF683, HNRNPU, EPB41L3, TSSK6, AKR1E2, PRM2, CIMAP1D, UBC, PDE4A, NRBP1, SETD3, NOAZFP, TUT7, HAPSTR1, CCDC136, PPM1M, MORC2, TNFAIP2, SRSF3, EFHD2, TSPAN15, ZC3H18, PHETA1, FBXW5, RAB11FIP4, RARA, C20orf173, SPEM2, CSNK1E, RANGAP1, BSDC1, CXXC1, HSPA1L, MEX3D, SRSF7, FAM209B, STARD10, SACK1F, ALKBH7, DBN1, TSSK2, RNF133, TPPP2, WDR91, DDX3X, CRISP2, CA2, FNDC4, EIF3A, UBE2R2, SH3GL3, LIAT1, CRAT, EML2, PCSK4, RBM8A, MED25, AKAP1, ARIH1, CEP43, HSP90AB1, PHF1, SLAIN2, CALR3, NUMA1, TEAD2, DPM1, ANKRD9, PRKCZ, ASXL1, PSME3, HABP4, CYTH2, CATSPERZ, TCP11, PRKAR1A, EMC10, GNB2, MAP2K2, CRIP2, TMEM190, ACRBP, FILIP1L, LTAP1, DERL3, PLBD2, TMEM259, RSPH1, TRIM46, MRPS18B, ADAMTS13, REXO1, TRA2A, CDV3, H3-5, CEP112, JUP, GORASP1, MAPK3, EVX2, MUS81, GTF2F1, CDK11A, C11orf71, TNFRSF21, CAMTA2, CDIP1, IFRD2, BOD1L2, EIF4G2, STX5, KIF2C, RNF148, MED15, C16orf82, MPC2, TEKT2, GARIN6, RCC1, NBR1, FARP2, PARD6A, ARHGAP33, RBPMS, LRRC71, GLUL, GAPDH, SPMIP5, PPP1R11, TSPYL5, BRD2, ARF1, NUP98, UBAP2L, TRAPPC5, DNAJA4, JRKL, ZFAND3, TTLL10, MYH9, ANXA6, DDX5, PDXDC1, CARHSP1, CSNK2A2, C20orf144, SMARCB1, EIF1, PCGF1, PRKCSH, DNAJB8, GIGYF2, SPATA12, WBP2, GNAS, YY1AP1, HDLBP, CAPZA3, STRN4, ATG3, HNRNPH1, FHIT, PRSS37, SPATA18, ARHGAP45, CREB3, DENND1A, FAM229B, KNSTRN, ENO1, SCNN1D, MAP4, CSNK1D, SLC67A1, ASAP1, ZBTB47, ADD1, GPX4, ARPP19, MCFD2, RAB11FIP5, SPATA20, FBXO34, VCF1, HPCA, MIF, RNF151, DYNLL1, NFKBIB, NDUFB6, PSD, BAG5, STPG3, FBXO24, PWWP2B, PDXK, E4F1, SF1, KRT15, ODC1, EHD1, MORN3, SPACA4, KIFC3, PAOX, ILRUN, C10orf62, ODF1, LRCH4, BAP1, NDEL1, GABARAPL1, H1-7, MIDN, MCRIP1, AKAP4, IRF1, DMWD, POLB, C22orf42, DYRK4, AQP5, PCBP4, TRMT2A, HSPH1, DGCR6L, CACFD1, LENG8, ARHGAP35, SGF29, TLE4, MYL6B, CSNK1G2, ZDHHC3, CYB5D1, CLEC3B, HSF2BP, FUS, DNAAF3, MCL1, PRR30, OGA, CHD5, ETNK2, TPPP3, STK35, CPT1B, CPAP, FBXO7, DACT3, MDK, TPI1, SH3BP2, UBXN6, NDUFA13, OPLAH, RPRD1A, HSD3B7, ACTL7A, IZUMO4, CLIP3, CLASRP, MEX3C, RNF168, SF3A1, PABPN1, DPP7, ZNF513, MRC2, DYRK1B, SPINDOC, YPEL5, HYOU1, AJM1, WASF1, SF3B5, PHKG2, CCDC159, TTC7A, ODF2, APLP1, EIF4G1, HCN4, BSCL2, SRRM1, ZRANB1, DNAJB7, PRM1, GPI, C3orf22, DCAF1, VWA3B, PTP4A1, DDAH2, ISG20L2, PCYT2, ORMDL3, LSM14B, STOML2, PTK7, VARS1, PGBDF, TRIM17, TSPAN1, SPATA6, STMN1, PPM1A, OAZ3, MEIS3, ASGR1, TLE3, VRK3, NUMBL, ZFAND6, PTOV1, SEC14L1, HMGB4, HK1, TTBK2, PBXIP1, AGPAT1, GPR18, CCDC169, TXNDC2, RERE, CCDC54, DUSP15, CEMP1, PEX5, YJEFN3, CFAP97D1, WDR37, LMNB2, TDRP, RSRC2, AGPAT2, EGLN2, MVK, QKI, GSG1, MAD2L2, HEMGN, ST6GALNAC2, TRIM28, CCDC196, CDC34, SMARCC1, TENT5C, MFAP3L, GGNBP2, COL25A1, ACSBG2

Column: supp_gkt132_nar-02948-y-2012-File010.xls-ST10_-_MIR181c_targets_expr-Unnamed_0
Caption: Supplementary Data
Genes (26): FIGN, CTDSPL, DDX3X, DLGAP2, HEPHL1, ACVR2B, ZNF197, ZNF283, PDE5A, TENT4B, ONECUT2, OSBPL3, DDX3Y, KCNQ5, POU2F1, ACVR2A, FSD1L, PTBP3, TCERG1, TNPO1, CPEB4, MTMR12, TNRC6B, SLAIN2, FOXP1, ZNF594

Column: supp_gkt132_nar-02948-y-2012-File010.xls-ST11-_1000_Genes_Intact_Rank-1000_high_abundance_Sperm_Transcripts_-_Ranked_by_Intactness_of_RNA-seq_transcript_Profile
Caption: Supplementary Data
Genes (941): PHOSPHO1, RHBDD2, ZNF444, FANCD2OS, MAPT, CIMAP1D, AGPAT2, CSNK2A2, FBXO24, COX8C, CDKN1C, HNRNPU, CNN1, WDR1, TTLL10, NOAZFP, WDR37, PHKG2, CPTP, VRK3, GGN, FGD4, PGP, CDK2AP1, RBM8A, GPX4, MRC2, GKAP1, PPM1G, SPATA6, FAM53C, TTBK2, DUSP18, DACT3, MSI1, ODF1, PAQR7, C12orf75, GNAS, CPEB2, TRMT2A, CLASRP, OGA, LMBR1L, NUMBL, UBQLNL, TEKT2, ENO1, SEPTIN5, LMNTD2, SOWAHC, FNDC11, PSMD3, METAP1, DNAJB1, PTP4A1, TRAPPC5, ARIH1, MAPK8IP3, FNDC4, PDE4A, CRISP2, IZUMO1, MEX3D, CWC25, ZDHHC3, DGCR6L, CITED4, KIF5C, PGAP2, JRKL, HNRNPA2B1, COL9A3, PEG3, ALMS1, MATCAP1, KHDRBS3, ZFAND4, GDPD5, EVI5L, GARIN2, SRSF7, CEP112, C22orf31, SPEM2, C20orf173, ZNHIT2, NUP98, TBC1D10B, CPEB3, CAPZA3, SPAG4, DDX4, PTMS, DNPEP, EIF4G3, SHARPIN, MIF, NXNL2, H3-5, POLR1D, TNFRSF21, TSSK6, DUSP21, AVPI1, SMPD1, ALDOA, TTC39A, CLMN, LENG8, RND2, HAPSTR1, NRG4, MCRIP1, RAD21, CCDC134, PRKCSH, LPIN1, PRSS37, ACTL7B, CDC42SE1, TRIM17, DNAJC18, EIF4H, FAM222B, DYNLL1, RNF19A, FBRS, YLPM1, CRKL, ANKRD9, PGAM2, NPHS2, SVIP, RNF38, CLEC16A, ALKBH7, TNFAIP2, PIAS2, YY1AP1, EIF4G2, FOXJ1, ELOB, MFF, PGBDF, ARHGAP35, HK1, PBXIP1, EGR3, PEDS1, PTAR1, GARIN5B, LRRC37B, HSPA1L, MAFG, MEIOC, GSTK1, PGK2, MAT2A, ZNF268, ODAD2, ST6GALNAC2, FAM187B, SPATA18, RHBDD1, ACAT2, EMC10, CSTF3, ZFC3H1, DDX5, RIMS1, CD24, TTLL5, KLHDC3, RTP5, TXNDC2, CCDC54, SRSF3, GNAI2, CALCOCO1, RMND5B, CLCN6, CHMP1A, CXXC1, WASF1, RAB3IP, RNF148, ACTL10, PGRMC2, PEDS1-UBE2V1, GTSF1, GRINA, KXD1, EIF4G1, TSPYL2, NDUFA9, BTBD6, TLE4, ACTL9, CFAP45, BMERB1, CCDC169, SH3GL3, CUL1, C20orf144, ZNF213, CTNS, SLC67A1, MIB1, ZIM2, LELP1, GARIN1B, C16orf82, TSC22D1, ZDHHC19, SLC9A1, HEMGN, NOLC1, IPO5, PPP1R11, MAPK15, FILIP1L, DDRGK1, TPGS2, PLAAT5, SACK1F, ARPP19, PSMD11, ZNF646, ATP1A3, FAM209A, MOSPD3, IBA57, KLF6, CRACD, KIF1C, PSMF1, GLT1D1, ADGRG1, TEX2, OPLAH, MTURN, EAF1, RANGAP1, CCDC91, MEX3C, RCC1, GGNBP2, OAZ3, CREB3, SSX2IP, CPAP, BSG, PARP6, SLC66A2, MAP1LC3A, LYLDT1, NUP62, SH3RF2, SRP54, SCP2D1, LONRF1, SLC71A1, TTC7A, MTFR1L, IRF1, MCL1, NUFIP2, DNAJB8, PEX5, GNB2, BRPF3, FAM209B, NRBP1, MAP7D1, CCDC27, C2orf78, PDXP, GUCA1A, ADRM1, TUT7, SPEM1, RBM7, BACH1, SOFU1, CTDSP2, YTHDC1, CYSTM1, ZNF513, IZUMO4, PHF10, EIF3A, TOM1, LKAAEAR1, NEURL1, EEF1D, KLHL10, ZNF688, SCMH1, KLF5, CALCOCO2, AMFR, SMG7, PCSK4, LMF2, FIP1L1, MEX3B, CUL2, PLCD3, PRKCZ, FNDC8, SPPL2C, HNRNPUL1, SPTBN2, DYNLL2, CCDC196, PFN3, TMUB2, EPN1, ZFAND3, TAX1BP1, TMCO2, NECTIN3, HDGF, DMWD, CCIN, TBATA, SPATA24, MAP2K2, PRR30, ILRUN, RAB11FIP5, CMTM2, CLPX, RUBCNL, DGCR6, GPATCH2L, NRARP, KNSTRN, VPS37B, KDM5B, NT5C1B-RDH14, SPATA31C1, ABHD2, CRAT, C20orf141, AKAP4, HIP1, ATP1B3, NAA38, TCP11, STOML2, PGAP6, HADH, TAF10, CLPB, SGTA, MICAL2, RNF11, PCYT2, MOCS3, MRPS18B, KIF21B, CCHCR1, BMI1, VCF1, C10orf62, UBAC1, SIX3, INTS1, KDM2A, ADAMTS13, SF1, MRTFA, CYB5R2, RUNDC3A, YWHAG, H1-10, ABHD1, P2RX3, CCL14, CSNK1D, MYH9, KAT8, ADD1, SPCS1, CCDC184, JUND, ZFAND6, SERP2, TRIM28, SRRM5, ANKRD42, TIPE1, DNAJC4, SPMIP5, KCTD15, ELOF1, SF3B5, CA2, LIAT1, SETD3, VWA3B, ZNF608, EEF1AKMT3, AFAP1, PEF1, HPCA, NSD2, FAAP20, CIB1, FAM81B, ITCH, SEC14L1, TMEM63B, CEP164, TRIM46, RNASE11, RAB3IL1, GTSF1L, ISLR2, H2AJ, CCDC9, DDA1, CAST, CEP152, CALM3, CHPT1, CDIP1, TBKBP1, UBA52, BCL2L11, CDV3, MICOS13, USP25, PAQR3, HIC2, NT5C1B, SLC25A41, AKNA, GARIN4, HDLBP, TMX4, CBX8, STRN4, GAPDH, DNAAF3, KIF3B, AKAP1, ADO, SRSF2, GPC2, PSMD6, LASP1, C11orf71, MDK, GNB1, MROH7, ELOVL5, WBP2, WDR20, HYOU1, KLF11, CALR3, SPATA12, PAIP2, CDRT4, AURKAIP1, FBXW5, TPD52L3, LRCH4, ARL4A, NFYA, DCUN1D1, ACE, DLX2, CIMAP1B, UBQLN3, SPZ1, RFX4, MTHFD2L, TDRP, KIFC3, XPNPEP3, PCBP4, SLC38A6, NUMA1, TM9SF1, TRIR, RANBP9, HCN4, REXO1, MS4A14, PHF1, MPP2, ZBTB44, FANK1, ATPAF1, GAPDHS, CSNK1E, PKM, PHETA1, ZMIZ2, SMARCC1, BANP, GARIN6, CABS1, RBBP6, LZTS2, DRC11, CACFD1, CCDC136, ARHGAP5, ZC3H10, CREM, AHCY, GARIN1A, CLK3, DPM1, PACRGL, SARAF, TRIM36, POU2AF3, PRM3, HSP90AB1, PAFAH1B1, HDAC11, TTLL6, DYRK4, SPINDOC, MFAP3L, UBAP2L, CLIP3, HOXB3, ZFP91, PTK7, DRICH1, PPFIA1, CHD2, RNF138, NDUFS8, TSPAN16, DCAF1, CYB5D1, FUS, CD163L1, CCNY, H3-3B, RNF133, SLC38A7, NDEL1, MORN3, ATG3, SMCP, ODC1, NFIC, CFAP276, EVX2, BAG5, RNF168, ID2, ARL2, LHPP, ZHX3, TNP1, SLC25A39, CYTH2, CARHSP1, CREB1, UBE2K, GIGYF2, SIRT2, SNURF, PARD6A, SDF2L1, CEP85L, NDUFA13, ARF1, RUVBL2, LMNB2, CANX, LSM14B, ATF5, FKBP8, FAM241B, SLC25A22, BOD1L2, CHD5, STMN1, CTXN1, AGPAT1, GHITM, STT3B, CABYR, UBAP2, ICA1, TP53INP2, PRM1, POLR2L, MAPRE1, SERPINA5, MAPK3, ZNF506, UBXN6, PDXK, PTTG1IP, SPAG9, AGFG1, PLEKHA1, FBXL14, WDR26, SRRM1, LRTOMT, C10orf105, SAMD4A, TPPP2, TIMM13, YWHAQ, GET1, PCP2, IGSF9, DBN1, SPMIP4, CARM1, ASGR1, RETREG2, GUK1, BRD2, H2AP, DUSP3, TRMT5, PPM1J, NBR1, GORASP1, SPACA4, CXCL16, UBN2, SIRPD, TRIP12, OGDH, TMEM259, SOX30, CDC20B, TRA2A, ZFTRAF1, KRT15, CATSPERZ, RNF151, PLBD2, CCNT1, SPATC1, NMNAT2, C3orf22, MCFD2, EML2, PICK1, ANKRD13B, HSF2BP, STK40, MOB2, VTI1B, TSPAN1, AMZ2, DDX3X, FBXO34, MED26, TSKS, RARA, UBE2R2, HIPK1, TMEM190, FOSB, SGSM2, SPATA32, LTAP1, BPIFA3, AJM1, JUP, FAM76B, RBPMS, CEMP1, TEX38, CBLN1, PAOX, PHF7, DEMA1, DNAJC14, CFL1, PDZD8, DENND1A, DDX20, C22orf42, RTN4, MYH7B, HBP1, KIF2B, PELP1, TSSK1B, ETNK2, TMBIM6, MAD2L2, H1-7, CSRP1, BSCL2, GTF2F1, BRK1, S1PR2, RPRD1A, TEAD2, MRPL33, ZNF683, PLPPR2, TUBB6, USPL1, ACTL7A, APLP1, KLK13, RETREG3, SMIM12, TCP10L, GLUL, FARP2, SAXO4, GPR18, ACSBG2, DNAJA4, DDAH2, GARIN3, WBP2NL, ACTRT2, MPC2, FSCN1, OTUD7B, UBB, DHX36, CDC34, RPRD1B, PNMA1, TMEM120A, HSPH1, ZMYND10, DERL3, RNF44, KIF17, TSSK2, ZKSCAN1, WDR27, TSPYL5, RNF139, HAGH, NRDC, CPT1B, VGLL3, RBM5, CCDC88A, CSNK1G2, BAG1, CLIP4, TSSK3, GSTO1, KIF2C, YJEFN3, NFIL3, UBE2N, UBTD2, QKI, FBXO7, RAB11FIP4, DDX3Y, STK35, LIMA1, ORMDL3, TP53I11, CCDC159, ATXN7, CEP43, SYNCRIP, KCMF1, TOB1, PHF2, ETV2, ASAP1, ATMIN, MYL6B, DNAJB7, PPP1R2C, TMEM121B, CFAP97D1, HOOK1, ZC3H18, HSPA4L, TBX1, LRRC27, POLB, STPG3, FOXP4, STARD10, NDUFB6, ISG20L2, MAP4, AQP5, SLC39A13, MAPK8IP1, UBC, EHD1, DNALI1, SF3A1, GPR137, PTDSS2, MLF1, C3orf18, ACAP1, BBC3, ODF2, WASHC3, RIOX1, ZC3H12A, DNM2, SPATA3, MALSU1, COX4I1, SPATA20, ACRBP, MIDN, TMEM205, TMEM54, TPI1, TBC1D28, RRAD, CKB, SLFNL1, HABP4, TPPP3, GANAB, CLU, RCOR3, FAM229B, SMG9, IER2, FUZ, GABARAPL1, SF3A2, EIF5A, ZRANB1, RSPH1, SEPTIN10, GORASP2, CKAP5, ECI2, LTN1, GSTM3, FXR1, ACIN1, EGLN2, RAB1A, DHX57, NSUN4, CLEC3B, E2F4, YPEL5, TAF9, SLAIN2, ARL4D, MRPS16, RERE, HMGB4, NDUFA11, HNRNPL, DPP7, CUL3, RSRC2, RGS22, PIN1, RNF7, HK2, NFKBIB, DYRK1B, CYB5R4, MIEF1, OR2H1, SNTB2, SRPK2, TENT5C, SOCS7, GABARAP, ZBTB1, FSCN3, PCDHGC3, GPR135, PCGF1, LTV1, TEKTIP1, STIP1, HGS, CAPZB, TESK1, UBL4B, PTOV1, ANKRD53, CDC37, EIF1, ZNF628, BRD4, LUZP1, TSPAN15, ASXL1, TLE3, PPM1A, PHC2, ZNF428, REEP6, CCDC7, TEX44, PABPN1, SMAD2, CCDC92, UQCRB, ZNF706, EFHD2, PROCA1, ERGIC3, TEX35, EPB41L3, RFX1, IQCE, GSG1, CRIP2, DUSP15, GPI, USP2, PPDPF, FKBP7, ZBTB47, PRM2, SS18, SPANXN5, SORBS3, HNRNPH1, RAD23B, AGBL5, SOCS1

Column: supp_gkt132_nar-02948-y-2012-File010.xls-ST_12_Retained_Introns-Transcript
Caption: Supplementary Data
Genes (217): VPS52, TTYH1, THPO, SLC4A3, HSD17B8, EML2, MYO15B, SHC1, GRB10, JAG2, ZNF598, DNHD1, CAD, NUMA1, RAD52, ZNF281, USP20, GBA2, NUP85, MTA1, FIMP1, PCOLCE, RMND5B, CACNA2D4, MED25, POLE, ODAD1, PXDN, DXO, RAD51D, ATXN2L, DNAJC4, SGSM3, FHIP2B, B3GAT3, FER1L5, SLIT1, ZSWIM8, TP53I13, WWP2, CORO7, EHMT1, P4HTM, MRPL38, PABPC4, B4GALNT3, GIT1, DGKA, TTC21A, KCTD19, COL5A3, RHBG, MMS19, LIG1, HEMK1, MAPK15, ANAPC2, ELL, CC2D1B, TRIM39, FANCA, DUS3L, CACNA1B, ABCD4, TRAPPC6A, AGPAT2, TTC31, DNAH1, MUS81, PACS2, RCCD1, SRF, ATG4B, CENPT, TLN1, BRICD5, PDLIM4, ALDH3B1, BAIAP3, CAMTA2, KAT8, STUB1, CACNA1I, SLC25A10, ACRBP, FBF1, GOLGA3, PEX6, ZER1, AQP7, MYBPC3, SH3BP2, ARHGAP9, ABCB8, NDOR1, ARHGEF39, H1-8, EIF4A1, MAP7, MFN2, RPL7A, VARS2, CBLN1, ATG9A, ACBD4, FAHD2A, DNASE1, FANCE, CPA1, SMPD2, AP5Z1, IFRD2, SLC39A13, DUS1L, STARD3, IZUMO4, COX6B2, FURIN, COL11A2, AAMP, MAPRE3, SPAG4, CCDC12, PSMC3, LRRC71, QTGAL, PCNT, CASZ1, CSTPP1, IFT43, CAPN11, PLXNB2, TRIM66, EIF2B2, PRRC2A, TROAP, PCSK4, PTRH1, DCAF11, DENND6B, ERCC5, MMEL1, DHX37, WDR97, UNC13D, SYMPK, JMJD7-PLA2G4B, CA9, WDR90, E2F4, PIK3R6, STK11IP, NPC1L1, NOL6, IPO4, NAALADL1, PYGM, TTLL10, TMPRSS6, DNAH17, CD40, VARS1, TCEA2, ARFGEF2, COL16A1, RNF215, RGL2, ANKRD53, ZMYND15, MROH6, SPOUT1, TCAP, DIP2C, TMEM94, ANTXRL, SAFB2, MCRS1, RBM34, COL7A1, ARHGAP45, CDC42BPG, CRYBG2, VRK3, FZR1, NELFB, C1orf159, TCOF1, CEP164, STAC3, ANKRD54, IFT172, NUP188, ANXA9, MYO7B, NUB1, PFKM, DMPK, SZT2, PPM1J, UNC45A, CPNE2, CDCA5, ITPR3, OS9, MAPKBP1, ARHGEF11, RCC1, RNF123, TBC1D21, NECAB3, CD19, EIF5A, CNGA4, MINDY1, CIRBP, CAPN10, SEPTIN12

Column: supp_gkt132_nar-02948-y-2012-File010.xls-ST_15_CARs-Transcript
Caption: Supplementary Data
Genes (11): FOSB, CACNA1C, PDXDC1, FUS, PMF1, ADAM12, KIF5C, DDX5, SOCS5, ANXA2, SRSF5
